Paper: PMC5780036
Source: Rummagene, which extracts columns of genes from supplementary tables. Genes are given as human symbols even where the study used another organism, and not in the table's order.

Column: or-38-05-2814.nxml--Gene_names
Caption: the risk of disease progression between radiotherapy and non-radiotherapy groups for predicted radiosensitive patients. **Table II**  The 65 genes included in the radiosensitive gene signature and their interaction effects with radiotherapyCDC37L1OSBPL2ZNF880AGFG1ZYG11BNAT1NEXNPCNTTBC1D13KPNA6GOLGA7TRAM1BICD2CD302ZNF285C14orf180TPM1ARTNNBPF14SGPP1ZNF2WDFY2ACVR1CPHKG1TSSK3C5orf15TGFBR2LSM14BDMPKIPO13ADPGKFLJ35390LPHN3SLC16A8RNF141CRYZBTF3L4AHDC1DTNACAMK2GRILPL2PDLIM3DKFZp761E198IL1RAPCLASP1ZNF830DRAM1CDC5LZNF330ABCA8SNAPC3ARF3RPL23AP7LOC642852S100PBPLETM2LYNSGCACTNND2SNTA1PAPSS2NUMBLSLC25A4STK25KLHL30
Genes (61): ABCA8, ACVR1C, ADGRL3, ADPGK, AGFG1, AHDC1, ARF3, ARTN, BICD2, BTF3L4, C14orf180, C5orf15, CAMK2G, CD302, CDC37L1, CDC5L, CLASP1, CRYZ, CTNND2, DMPK, DRAM1, DTNA, GOLGA7, IL1RAP, IPO13, KLHL30, KPNA6, LETM2, LSM14B, LYN, NAT1, NBPF14, NEXN, NOAZFP, NUMBL, OSBPL2, PAPSS2, PCNT, PDLIM3, PHKG1, RILPL2, RNF141, S100PBP, SGCA, SGPP1, SLC16A8, SLC25A4, SNAPC3, SNTA1, STK25, TBC1D13, TGFBR2, TPM1, TRAM1, TSSK3, WDFY2, ZNF2, ZNF285, ZNF830, ZNF880, ZYG11B
